Paper: PMC4511634
Gene lists read by software from the paper's tables and supplementary files (Rummagene). Names were converted to human gene symbols, whatever the organism studied; row order is not kept.

Column: main.nxml--Unnamed_0
Caption: acetylomics analysis. Here, numerous antioxidant proteins demonstrated an increase in acetylation following ethanol treatment (**Table 3**)  Acetylation of antioxidant and detox related proteins identified in kidney mitochondrial isolate from control and ethanol-fed groupsSOD2ContEtOHGPxGSTK1GSRPRDX3PRDX5ALDH2
Genes (6): PRDX5, GSR, SOD2, PRDX3, GSTK1, ALDH2
